Gene lists read by software from the paper's tables and supplementary files (Rummagene). Names were converted to human gene symbols, whatever the organism studied; row order is not kept.

Genes (55): ARID1A, ASXL1, ATM, BCL2, BCL6, BRAF, BTG1, BTK, CARD11, CD79A, CD79B, CDKN2A, CHD2, CREBBP, CXCR4, EBF1, EGR2, EP300, ETV6, EZH2, FOXO1, ID3, IKZF3, JAK1, JAK2, JAK3, KMT2A, KMT2D, MEF2B, MGA, MYC, MYD88, NFKBIE, NOTCH1, NOTCH2, NSD2, P2RY8, PAX5, PIM1, PLCG2, POT1, PRDM1, PTEN, PTPN11, RB1, SETD2, SF3B1, SH2B3, STAT6, TCF3, TNFRSF14, TP53, UBR5, XPO1, ZMYM3
Column: 40364_2025_777_MOESM1_ESM.xlsx-Table_S6-Unnamed_3

Genes (6): IGH, IGK, IGL, NDP, TRA, TRG
Column: 40364_2025_777_MOESM1_ESM.xlsx-Table_S6-Unnamed_24

Paper: PMC12065147
